Paper: PMC12716226
Gene lists read by software from the paper's tables and supplementary files (Rummagene). Names were converted to human gene symbols, whatever the organism studied; row order is not kept.

Column: EJI-55-e70104.nxml-TABLE_1-Marker
Genes (12): CD80, CD163, CD40, CD8A, CD83, CD86, MRC1, CD19, NCAM1, CCR7, CD14, CD4
